Paper: PMC12567535
Gene lists read by software from the paper's tables and supplementary files (Rummagene). Names were converted to human gene symbols, whatever the organism studied; row order is not kept.

Column: pharmaceuticals-18-01456.nxml-Table_1-Gene
Genes (8): GAPDH, GRIA1, GRIA2, GRIA3, GRIA4, GRIN1, GRIN2A, GRIN2B
